Paper: PMC5333089
Source: Rummagene, which extracts columns of genes from supplementary tables. Genes are given as human symbols even where the study used another organism, and not in the table's order.

Column: srep43736.nxml--Growth_factor
Caption: + FGF-2 with that by the “core factors (CFs)” (18 growth factors and cytokines [**Table 1**)  The commercial sources and doses of 18 growth factors and cytokines, designated as the “core factors” as reported by Pennock et al.36VEGFPDGF-APDGF-ABPDGF-BPDGF-CCTGFEGFFGF-2G-CSFHGFIFN-γIGF1IL-6MCP-1TGF-αTGF-β1TGF-β2TGF-β3
Genes (10): CCL2 CCN2 EGF FGF2 HGF IGF1 IL6 PDGFA PDGFC VEGFA
